Gene lists read by software from the paper's tables and supplementary files (Rummagene). Names were converted to human gene symbols, whatever the organism studied; row order is not kept.

Genes (2278): AADACL3 AAMP AARSD1 ABCA2 ABCA4 ABCA7 ABCB6 ABCC12 ABCC3 ABCC8 ABCD1 ABCF3 ABHD11 ABHD14A ABHD16A ABHD17A ABHD17C ABHD8 ACADS ACADVL ACAP1 ACAP3 ACBD4 ACBD7 ACCSL ACD ACER1 ACHE ACO1 ACOT1 ACOT7 ACP4 ACP5 ACRBP ACSF2 ACTC1 ACTN2 ACTN3 ACY1 ADA ADAM15 ADAMTS14 ADAMTS18 ADAMTS9 ADAMTSL1 ADAMTSL3 ADAP1 ADCK2 ADCK5 ADCY2 ADCY6 ADCY8 ADCYAP1R1 ADGRA2 ADGRB2 ADGRE2 ADGRE5 ADGRF4 ADGRF5 ADGRG7 ADGRL3 ADISSP ADPRS ADRM1 ADSS1 AEBP1 AFMID AGPAT2 AGR2 AGRN AIFM3 AIP AIPL1 AK1 AKAP19 AKR1A1 AKT1 AKT1S1 ALDH16A1 ALDH1L1 ALDH4A1 ALDOA ALDOC ALKBH2 ALKBH5 ALKBH7 ALS2CL ALYREF AMDHD2 AMER3 AMOTL2 AMPD2 ANAPC11 ANAPC13 ANKRD24 ANO4 ANO8 ANO9 ANTKMT ANXA10 ANXA6 AP1G2 AP1S1 AP2S1 AP5Z1 APBB1 APBB2 APBB3 APC2 APEH APH1A APMAP APOBEC3A APOBEC3G APOBEC3H APOBR APOL4 APRT AQP11 AQP3 AQP7 ARAP1 ARFGAP2 ARFRP1 ARHGAP23 ARHGAP28 ARHGAP36 ARHGAP4 ARHGAP45 ARHGDIB ARHGEF1 ARHGEF10L ARHGEF19 ARHGEF25 ARHGEF3 ARHGEF4 ARID5A ARL2 ARL6IP4 ARL6IP5 ARMC5 ARMC6 ARMH1 ARNT2 ARRDC1 ARSA ARVCF ASIC1 ASIC3 ASL ASMTL ASPSCR1 ASTN1 ATAD3A ATAD3B ATG101 ATG2A ATG4D ATG9B ATP12A ATP13A2 ATP1A2 ATP1A3 ATP2B2 ATP4A ATP5F1D ATP5MC2 ATP6V0B ATP6V0D1 ATP8B1 AUP1 AURKAIP1 AVPR2 AXIN1 B3GALT5 B3GAT2 B3GAT3 B3GNT2 B3GNT8 B4GALT2 B4GALT7 BABAM1 BAG4 BAG5 BAIAP3 BAK1 BAP1 BASP1 BATF BAX BBC3 BBLN BCAM BCAT2 BCKDHA BCKDK BCL3 BEST4 BID BIN1 BLOC1S1 BLVRB BMP1 BMP8A BOLA2 BOLA2B BOP1 BORCS5 BPIFB1 BPIFB4 BRAT1 BRF2 BRINP1 BRMS1 BRSK1 BSCL2 BTBD2 BUD23 C10orf71 C10orf95 C12orf57 C14orf39 C16orf86 C19orf25 C19orf53 C1orf122 C1orf94 C2 C20orf203 C21orf58 C22orf15 C2CD4D C3 C4orf54 C8orf74 CA11 CA4 CA5A CABP1 CACFD1 CACNA1B CACNA1G CACNA1I CACNA1S CACNA2D2 CACNB1 CACTIN CADM4 CALHM1 CALHM2 CALHM4 CAMK1 CAMK2B CAMK2N1 CAPG CAPN1 CAPN11 CAPN12 CAPN9 CARD11 CARD9 CARMIL2 CASQ2 CASR CASTOR1 CATSPER1 CAVIN3 CBLIF CBR1 CCDC102A CCDC106 CCDC107 CCDC12 CCDC124 CCDC134 CCDC137 CCDC142 CCDC154 CCDC167 CCDC183 CCDC22 CCDC24 CCDC33 CCDC40 CCDC51 CCDC6 CCDC60 CCDC74B CCDC78 CCDC83 CCDC85B CCDC86 CCDC88B CCDC9 CCHCR1 CCL3 CCL5 CCL8 CCR1 CD151 CD24 CD247 CD27 CD276 CD2BP2 CD300C CD300LG CD302 CD320 CD37 CD52 CD6 CD68 CD7 CD79B CD81 CD82 CD8B2 CDC20 CDC34 CDC37 CDC42BPG CDCA5 CDCP1 CDH20 CDHR2 CDK10 CDK3 CDK5 CDK5RAP3 CDKN1A CDT1 CEBPD CELSR2 CELSR3 CEND1 CENPX CEP131 CERS4 CES3 CES5A CFAP119 CFAP410 CGNL1 CHCHD5 CHCHD6 CHIA CHID1 CHLSN CHMP1A CHPF CHRNA2 CHRNA6 CHRNB4 CHST13 CHST7 CHTF18 CIAO2B CIAO3 CIB1 CIB2 CIC CIDEB CIMIP2A CIRBP CISD3 CKB CKMT1A CLCA1 CLCN1 CLCN7 CLDN15 CLDN5 CLDND2 CLEC11A CLEC18A CLEC18B CLEC18C CLIC3 CLIP2 CLMB CLN3 CLN6 CLOCK CLPP CLTB CLUH CMPK2 CMTM3 CMTM5 CNGA3 CNTD1 CNTNAP5 CNTROB COL15A1 COL18A1 COL1A1 COL20A1 COL22A1 COL2A1 COL4A2 COL4A5 COL5A1 COL6A2 COL7A1 COMMD4 COMT COMTD1 COPE COPZ2 CORO1A CORO1B CORO6 CORO7 COX14 COX4I1 COX5B COX6B1 COXFA4L2 CPLANE2 CPNE7 CPSF1 CPSF4 CPT1C CRACR2B CRB3 CRELD2 CRIP1 CROCC2 CRX CSK CSMD2 CSNK1E CSRNP1 CST3 CSTB CTDSP1 CTRC CTSD CTSF CTSW CTU1 CTU2 CUEDC2 CUL7 CUL9 CX3CL1 CXCR3 CXCR4 CXCR5 CXXC1 CYB5D1 CYBA CYC1 CYP19A1 CYP27A1 CYP2D7 CYP4A11 CYP4F8 CYSTM1 CYTH2 CYTH4 D2HGDH DAB2IP DACT2 DALRD3 DAO DAPK3 DBI DBN1 DBP DCAF15 DCHS1 DCPS DCXR DDA1 DDAH1 DDOST DDRGK1 DDT DDX23 DDX39A DDX41 DDX49 DDX54 DDX60 DECR2 DEF6 DEF8 DEFA1 DEFB1 DEGS2 DES DEXI DGAT1 DGAT2 DGCR6 DGCR6L DGKQ DGKZ DHCR7 DHPS DHRS13 DHX16 DHX38 DIO1 DIO2 DIPK1B DIPK1C DISP3 DLG4 DLGAP3 DLK2 DMAP1 DMBT1 DMPK DNAH1 DNAI2 DNAJB2 DNAJC4 DNAJC5 DNAL4 DNASE1L1 DNLZ DNPH1 DOCK6 DOHH DOK1 DOK2 DPCD DPEP2NB DPF1 DPM3 DPP3 DPP6 DPP7 DPP9 DPYSL4 DRAP1 DRC12 DRC5 DRC7 DRD1 DRD2 DSCAM DSCAML1 DTX4 DUS1L DUS3L DUSP19 DUSP2 DUXB DVL1 DVL2 DXO DYNC2I2 DYNLT5 DYRK1B DYTN E2F1 E4F1 EBP ECE2 ECH1 ECI1 ECSIT EDC4 EDF1 EEF1D EEF1G EEF2 EEPD1 EFHD2 EFNB1 EGFL7 EGFL8 EGFR EGLN2 EGR1 EIF2AK2 EIF3G EIF3I EIF3K EIF4A1 EIF4EBP1 EIF4EBP2 EIF6 ELAVL4 ELF5 ELMO3 ELN ELOB ELP5 EMC6 EMC9 EMID1 EMILIN1 EML2 EMP2 EMP3 ENDOG ENG ENGASE ENHO ENKD1 ENO1 ENO3 ENPP7 ENTPD6 ENTREP1 EPGN EPHA1 EPHA10 EPHA5 EPHB3 EPN3 EPS8L2 EPX ERBB2 ERCC2 ERF ERGIC1 ERMN ERVV-2 ESAM ESPN ESR2 ESRP2 ESRRA ETHE1 ETNK2 ETV3L EVA1B EVI5L EVPL EXD3 EXOC3L1 EXOC7 EXOSC5 EXTL1 EYA4 F12 F2RL3 FAAH FAAP100 FAAP20 FADS2 FADS3 FAM131B FAM13C FAM151A FAM174C FAM178B FAM186B FAM219B FAM220A FAM3A FAM3D FAM50A FAM78B FANCE FAP FARSA FASTK FASTKD4 FAT3 FAU FBLN2 FBXL15 FBXL19 FBXL6 FBXO17 FBXO2 FBXO22 FBXO24 FBXO44 FBXW5 FBXW9 FCGBP FCGRT FCHO1 FCN2 FDPS FDX2 FDXR FEM1C FEN1 FER1L6 FERMT3 FES FEZ1 FGD1 FGF17 FGF20 FGFBP2 FGFRL1 FHL3 FIBP FIS1 FITM1 FIZ1 FKBP2 FKBP8 FLAD1 FLG FLII FLNA FLRT1 FLT3LG FLYWCH1 FLYWCH2 FMN2 FNDC1 FOLR2 FOLR3 FOXD4L6 FOXN3 FPGS FREY1 FRMD1 FRMD8 FRMPD2 FRRS1L FSCN2 FSD1 FSTL3 FTL FTSJ3 FUOM FUT7 FZR1 G6PC3 G6PD GAA GABRP GADD45B GADD45GIP1 GALE GALK1 GALNT17 GALNT18 GALT GAMT GAPDH GAS2L1 GAS6 GATA1 GCAT GCHFR GCKR GDI1 GDNF GEMIN4 GET3 GFAP GFER GFUS GGT1 GGTLC2 GHDC GHRHR GIMAP2 GIMAP4 GINS3 GIPC1 GIPR GIT1 GJB4 GJC2 GLI2 GLI4 GLIPR2 GLYCTK GMPPB GNA13 GNA15 GNB2 GNG10 GNGT2 GNLY GNMT GOLGA6B GOLGA6L1 GOLGA6L2 GOLGA6L22 GOLGA6L6 GOLGA8T GP2 GP9 GPAA1 GPAT2 GPC1 GPD1 GPR108 GPR137 GPR162 GPR26 GPR35 GPR78 GPR82 GPRASP3 GPRC5A GPRC5C GPS1 GPSM1 GPT GPX4 GPX6 GRAP GRAPL GRIA1 GRID1 GRID2IP GRIK3 GRIN2A GRK2 GRK6 GRM4 GRM8 GRN GRWD1 GSDMD GSG1L GSS GSTP1 GTF2F1 GTF2H4 GTF2IRD1 GTF3C5 GTPBP3 GTPBP6 GUCA1B GUK1 GULP1 GZMH GZMM H1-4 H2AC11 H2AC20 H2BC11 H2BC12 H2BC18 H4C11 H4C2 H4C5 HABP2 HACL2 HAGH HAGHL HAP1 HAPSTR1 HAUS7 HAX1 HBA1 HBA2 HBB HBD HBEGF HBM HBQ1 HCFC1R1 HCK HCST HDAC11 HDAC5 HDAC6 HDGFL2 HDHD5 HECW1 HELZ2 HERC5 HERC6 HES6 HESX1 HEXIM2 HGH1 HGS HID1 HINT2 HIP1R HIRIP3 HK3 HLA-C HLA-DPB1 HLA-DRB1 HLA-G HMCN2 HMG20B HMGB4 HMGCLL1 HNF1B HNF4A HNRNPA1L2 HNRNPCL3 HOMER3 HRAS HRG HROB HSD17B10 HSD17B8 HSD3B7 HSF4 HSFX1 HSPBP1 HSPG2 HTRA2 HUNK HYAL2 HYAL3 HYI ICAM2 ICAM3 ID2 IDH3G IER2 IFI27L1 IFI27L2 IFI30 IFI6 IFIH1 IFIT1 IFIT2 IFIT3 IFIT5 IFITM1 IFITM2 IFITM3 IFITM5 IFRD2 IGDCC4 IGFBP6 IGFN1 IGLL5 IGSF1 IGSF8 IKBKE IKBKG IL17RC IL1RAPL1 IL21R IL27RA IL40 IL4I1 IL4R IL9R IMP4 IMPA2 IMPDH1 IMPDH2 INF2 INHBB INKA1 INO80B INO80D INPPL1 INSRR INSYN1 INTS1 INTS11 INTS5 IPO4 IRF3 IRF7 IRF9 ISOC2 ISYNA1 ITGA2B ITGA7 ITGB7 ITIH1 ITIH3 ITM2C ITPKC ITPRID1 ITPRIPL1 IZUMO4 JAZF1 JMJD8 JOSD2 KANK4 KAT5 KATNB1 KCNA6 KCNAB2 KCNG4 KCNH1 KCNH2 KCNH3 KCNIP3 KCNJ15 KCNK16 KCNK5 KCNK7 KCNK9 KCNN4 KCNQ1 KCNT1 KCTD17 KCTD19 KCTD2 KEAP1 KHK KHNYN KIAA1549L KIAA1755 KIF18B KIF19 KIF1A KIF6 KIFC1 KIFC2 KIFC3 KIRREL1 KLC2 KLC3 KLC4 KLF1 KLF16 KLF8 KLHDC3 KLHDC7B KLHL17 KLHL25 KMT5C KNCN KPNA7 KRABD3 KRT13 KRT18 KRT26 KRT6A KRT7 KRT79 KRT86 KRTCAP2 KYAT1 LAG3 LAGE3 LAMA1 LAMB2 LAMB3 LAMC3 LAMTOR2 LAMTOR4 LARGE2 LAT LAT2 LCK LCN12 LCN8 LDHD LENG1 LGALS1 LGALS2 LGALS4 LIFR LILRA4 LILRA5 LIM2 LIMK1 LIMS2 LIN28B LIN37 LIPT1 LITAF LLGL1 LLGL2 LMAN2 LMF1 LMF2 LMNA LMNB2 LMO2 LMTK3 LOC102724159 LOC400499 LONP1 LPA LPGAT1 LRATD1 LRCH4 LRFN3 LRP1 LRP10 LRP3 LRP4 LRP5 LRRC15 LRRC20 LRRC25 LRRC45 LRRC4C LRRC71 LRRC74B LRRC75B LRRC8C LRWD1 LSM4 LSM7 LSP1 LSR LSS LST1 LTB LTBP4 LTK LY6E LY6G6F LYL1 LYNX1 LYPD2 LYPLA2 LZTR1 MAD1L1 MAD2L2 MAF1 MAGEA9 MAGEA9B MAMDC4 MAML1 MAN1B1 MAN2A2 MAN2B1 MAN2C1 MAP1LC3A MAP1S MAP2K2 MAP2K7 MAP3K10 MAP3K11 MAP3K6 MAPK11 MAPK12 MAPK3 MAPK4 MAPKAPK3 MARCKS MARCO MASP1 MATK MATN1 MBD3 MC1R MCM2 MCM5 MCOLN1 MCRIP1 MCRIP2 MED16 MEGF6 MEGF8 MEIS3 MELTF MEN1 MEPCE METTL26 MFAP4 MFSD12 MGAT2 MICA MICOS13 MIF MIIP MLPH MLST8 MMGT1 MMP11 MMP14 MMP17 MMP2 MMP23B MMP9 MNS1 MOB2 MOGS MON1A MOSPD3 MPG MPL MPND MPP2 MPST MPV17L2 MRC2 MRFAP1L1 MRM1 MROH2A MROH2B MRPL11 MRPL14 MRPL23 MRPL28 MRPL4 MRPL41 MRPL49 MRPL50 MRPL53 MRPL54 MRPL55 MRPS18A MRPS2 MRPS21 MRPS26 MS4A8 MST1 MST1R MT1X MTLN MUC12 MUC17 MUC2 MUC3A MUC4 MUC5AC MVD MVK MVP MX1 MXRA8 MYBBP1A MYBL2 MYBPC3 MYG1 MYH13 MYH7 MYL11 MYL5 MYL6 MYL6B MYL9 MYO15B MYO18A MYO1C MYO1F MYO1G MYO7B MYOM3 MYOZ2 MYPN MYRIP MZB1 MZT1 NAALADL1 NAB2 NACC1 NAGLU NALF1 NANOS3 NAPRT NAT14 NAT8 NAT9 NBEAL2 NBL1 NCAPH2 NCDN NCF1 NCLN NCR3 NDNF NDUFA11 NDUFA13 NDUFA3 NDUFA7 NDUFB10 NDUFB11 NDUFB7 NDUFS6 NDUFS7 NDUFS8 NDUFV1 NECAB3 NECTIN1 NEIL1 NEK8 NELFB NELFE NENF NEU1 NEURL1 NEURL4 NFATC4 NFKBID NFKBIL1 NHLRC4 NHP2 NIBAN2 NIBAN3 NINJ1 NKG7 NKX6-3 NLGN4X NLRP12 NLRP4 NLRP6 NLRX1 NME2 NMRAL1 NOC2L NOC4L NOL12 NOP10 NOP2 NOP53 NOP9 NOS1 NOSIP NOTCH4 NPDC1 NPEPL1 NPFFR1 NPM3 NPRL2 NPSR1 NPY4R NR1H2 NR2C2AP NR2F2 NR2F6 NR4A1 NR4A3 NRAP NRGN NRK NSMF NSUN5 NT5C NT5M NTHL1 NTMT1 NTN3 NTN5 NTRK1 NTRK3 NUBP1 NUBP2 NUCB1 NUDT1 NUDT14 NUDT17 NUDT18 NUDT22 NUDT8 NXF2 NXF2B OAS3 OAZ1 OBSCN OGDHL OGFOD3 OGFR OMD OPCML OPLAH OPRK1 ORAI3 ORM1 OSBPL5 OSBPL7 OTOG OTUB1 P2RX1 P2RX4 P2RX5 P2RX6 P2RY14 P2RY8 P3H4 PABPC1L2B PACS2 PADI4 PADI6 PAFAH1B3 PAGR1 PALM2AKAP2 PAMR1 PANK3 PANK4 PAQR4 PARD6A PARP10 PARVG PASD1 PATE1 PAX7 PAXX PCBP4 PCDH1 PCDH7 PCDHA4 PCDHB1 PCDHGC3 PCDHGC5 PCED1A PCK1 PCNX3 PCOLCE PCP2 PCYT2 PDC PDCD1 PDE11A PDGFB PDLIM2 PDLIM7 PDXP PDZD4 PDZD7 PDZRN4 PEAK3 PELI2 PELI3 PEMT PES1 PET100 PEX16 PEX6 PFDN6 PFKL PFN1 PGA4 PGA5 PGAM5 PGAP3 PGAP6 PGGHG PGLS PGLYRP1 PGLYRP4 PGPEP1 PHACTR2 PHB1 PHB2 PHETA1 PHETA2 PHGDH PHLDB3 PHPT1 PHYHD1 PI16 PIAS4 PICK1 PIDD1 PIGQ PIGT PIH1D1 PIK3C2G PIK3R2 PILRB PIP5K1C PIRT PITPNM1 PKD1 PKD1L2 PKHD1 PKN1 PKNOX2 PKP1 PLA2G4E PLA2G4F PLA2G5 PLAAT4 PLCB3 PLCD1 PLCD3 PLCXD3 PLD2 PLD3 PLD4 PLD5 PLEC PLEKHG4 PLEKHG4B PLEKHG5 PLEKHJ1 PLEKHM2 PLIN4 PLOD1 PLOD3 PLXNB1 PLXNB2 PMF1 PMM1 PMVK PNKD PNKP PNLIPRP1 PNMA6A PNMA8B PNP PNPLA2 PNPLA6 POC1A PODXL2 POLD1 POLD2 POLDIP3 POLE3 POLM POLR1H POLR2F POLR2I POLR2L POLRMT POM121L2 POMGNT1 POR PORCN POU6F2 PPAN PPDPF PPFIA3 PPM1M PPP1CA PPP1R12C PPP1R14B PPP1R15A PPP1R27 PPP1R35 PPP1R37 PPP1R3G PPP2R2C PPP2R3B PPP4C PQBP1 PRADC1 PRAM1 PRAMEF15 PRAMEF5 PRAMEF8 PRAMEF9 PRDX2 PRDX5 PRELID1 PRICKLE3 PRKAA2 PRKAR1B PRKCSH PRKCZ PRLR PRMT1 PRMT8 PROB1 PROM2 PROSER3 PRPF31 PRR29 PRRT3 PRSS36 PRSS55 PRSS8 PRX PSD PSEN2 PSG2 PSG4 PSG8 PSG9 PSMB10 PSMB3 PSMB5 PSMB6 PSMB8 PSMC3 PSMC4 PSMD3 PSMD8 PSMD9 PSMF1 PSMG3 PSPN PSTPIP1 PTCHD4 PTCRA PTGDS PTGES2 PTGES3L-AARSD1 PTGIR PTGIS PTK7 PTOV1 PTPA PTPN23 PTPN5 PTPN6 PTPRF PTPRN PTPRU PTRH1 PUF60 PVRIG PWP2 PXDN PYCARD PYCR3 PYGB QARS1 QTRT1 R3HCC1 R3HDM4 RAB1B RAB21 RAB24 RAB33A RAB34 RAB37 RAB3A RABAC1 RABEP2 RABGGTA RACK1 RAD23A RAD9A RALGDS RANBP3L RANGAP1 RANGRF RARA RASA4B RASAL3 RASGRP2 RASSF7 RBM10 RBM43 RCE1 RCN3 RECQL4 RELL2 RENBP RETN REX1BD RFNG RFXANK RGL4 RGMA RGS14 RGS19 RHBDD3 RHBDF1 RHBDF2 RHOA RHOC RHOJ RHOT2 RHPN1 RIC8A RIGI RILP RIN1 RING1 RINL RMI1 RNASEH2A RNASEH2C RNF123 RNF144B RNF181 RNF183 RNF215 RNF24 RNF31 RNF40 RNF43 RNF5 RNH1 ROGDI ROR2 RP1L1 RPL10 RPL13 RPL15 RPL17-C18orf32 RPL18 RPL18A RPL19 RPL26L1 RPL28 RPL29 RPL3 RPL32 RPL35 RPL36 RPL37 RPL37A RPL7A RPL8 RPLP0 RPLP2 RPP25L RPP38 RPS10 RPS11 RPS15 RPS16 RPS17 RPS18 RPS19 RPS2 RPS26 RPS28 RPS5 RPS6KA4 RPS6KB2 RPS8 RPS9 RPUSD1 RRAS RRP1 RRP12 RRP7A RRP9 RSAD2 RSPO2 RTEL1 RTL9 RTN2 RUFY4 RUNDC3A RUSC2 RUSF1 RUVBL2 RXRG RYR1 S100A1 S100A4 S1PR1 S1PR2 S1PR4 SAC3D1 SACK1G SALL1 SAMD1 SAMD8 SARS2 SART1 SAXO4 SBF1 SBNO2 SCAMP3 SCAP SCGB2A2 SCN4A SCN5A SCRIB SCRN2 SCUBE1 SCYL1 SDC3 SDF2L1 SDF4 SDSL SEL1L2 SELENBP1 SELENOM SELENOO SELENOW SELPLG SEMA4C SEMA5B SEMA6C SEMA7A SEPTIN1 SEPTIN5 SEPTIN9 SERF2 SERHL2 SERPINA5 SERPINF2 SERTAD1 SF3B5 SFRP4 SFRP5 SFTPC SGF29 SGSM2 SGSM3 SH2B2 SH2D3C SH3BP5 SH3GL1 SH3GLB2 SH3TC1 SHANK2 SHARPIN SHISA4 SHISA6 SHISAL1 SHKBP1 SHMT2 SHOC1 SHPK SHROOM4 SIGIRR SIGLEC1 SIGLEC7 SIPA1 SIRT2 SIRT6 SIRT7 SIT1 SIVA1 SKIC2 SLC11A1 SLC12A9 SLC16A3 SLC16A5 SLC17A7 SLC19A3 SLC1A5 SLC1A7 SLC22A17 SLC22A2 SLC25A1 SLC25A22 SLC25A25 SLC25A29 SLC25A39 SLC25A6 SLC26A6 SLC26A9 SLC27A3 SLC27A4 SLC29A4 SLC2A4 SLC2A4RG SLC2A6 SLC2A8 SLC30A3 SLC33A2 SLC35B2 SLC35E4 SLC35G2 SLC35G6 SLC38A10 SLC38A12 SLC38A7 SLC39A1 SLC39A13 SLC39A3 SLC39A7 SLC41A3 SLC43A1 SLC46A2 SLC49A3 SLC4A2 SLC4A3 SLC52A2 SLC60A1 SLC66A1 SLC67A1 SLC6A1 SLC6A2 SLC6A9 SLC75A1 SLC9A3 SLC9A5 SLCO2A1 SLIT3 SLITRK4 SLX9 SMARCB1 SMARCD2 SMARCD3 SMIM1 SMIM10L2B SMIM21 SMIM29 SMNDC1 SMOX SMPD1 SMPD2 SNAI3 SNAPC2 SNPH SNRPD2 SNTA1 SNTB1 SNTG2 SNU13 SNX22 SNX8 SORCS1 SPATA20 SPATA25 SPATA2L SPATA31A1 SPATA31A3 SPATA31A5 SPATA31A7 SPATA31C2 SPATA31E1 SPATA31F1 SPC24 SPDYE1 SPEG SPHK1 SPHK2 SPINDOC SPINT1 SPINT2 SPMIP5 SPMIP8 SPNS1 SPNS2 SPNS3 SPOUT1 SPPL2B SPSB1 SPSB2 SPSB3 SPTBN2 SPTBN4 SPTBN5 SRCIN1 SRM SRRM4 SS18L2 SSBP4 SSH3 SSNA1 SSR4 SSUH2 ST14 ST6GALNAC4 ST8SIA2 STAB1 STAP2 STARD10 STARD3 STAT5A STEAP2 STK11IP STK16 STK25 STOML2 STRA6 STUB1 STX10 STX19 SULT1A1 SULT1A2 SULT1A3 SUMO3 SUN2 SUPT5H SURF2 SUV39H1 SVOP SYN1 SYNGR2 SYT13 SYTL1 SZRD1 TACC2 TAF10 TAF6L TAGLN2 TALDO1 TAMALIN TANGO2 TAPBPL TARBP2 TAS1R3 TBATA TBC1D10A TBC1D10C TBC1D16 TBC1D20 TBC1D3C TBCB TBKBP1 TBL3 TCEA2 TCEAL4 TCF25 TCIRG1 TCL1A TEAD3 TECPR1 TEDC1 TEKTIP1 TELO2 TENM2 TESC TEX22 TEX264 TFAP2B TFEB TFPT TFR2 TGM1 THAP3 THAP4 THAP5 THAP9 THBS3 THEM6 THOC6 THOP1 THSD7B TIMM13 TIMM17B TIMM44 TIMP1 TIPE1 TKT TM7SF2 TM9SF1 TMA7 TMC4 TMC6 TMED1 TMEM101 TMEM115 TMEM120A TMEM120B TMEM123 TMEM125 TMEM130 TMEM132A TMEM141 TMEM147 TMEM150B TMEM151B TMEM160 TMEM170B TMEM184B TMEM191B TMEM205 TMEM208 TMEM222 TMEM239 TMEM253 TMEM255B TMEM256 TMEM259 TMEM35A TMEM35B TMEM39B TMEM65 TMEM88 TMEM91 TMIGD2 TMSB10 TNFRSF12A TNFRSF14 TNFRSF18 TNFRSF1B TNFRSF4 TNFSF13B TNIP2 TNK1 TNK2 TNNI1 TNNI2 TNNT1 TNNT2 TNR TNS1 TNS2 TOM1 TOMM22 TOMM40 TOMM6 TONSL TOP3B TOPAZ1 TOX2 TOX3 TP53I13 TPI1 TPM2 TPO TPRA1 TPRG1L TPRN TRABD2B TRAF2 TRAF7 TRAIP TRAPPC14 TRAPPC2L TRAPPC6A TREX2 TRIM28 TRIM29 TRIM47 TRIM59 TRIP10 TRMT1 TRMT112 TRMT2A TRMT61A TRPM2 TRPT1 TRPV2 TRUB2 TSC22D4 TSEN54 TSHB TSKU TSNARE1 TSNAXIP1 TSPAN15 TSPAN17 TSPAN19 TSPAN32 TSPAN4 TSPO TSPOAP1 TSPYL1 TSR3 TSSC4 TSTD1 TTC16 TTC24 TTLL12 TUBA1A TUBA1C TUBA3D TUBA4A TUBA4B TUBA8 TUBB2B TUBB4B TUBGCP6 TUFM TWF2 TYK2 TYMP TYRO3 TYROBP U2AF1L4 U2AF2 UAP1L1 UBA52 UBA7 UBALD1 UBB UBE2B UBTD1 UBXN1 UBXN11 UBXN6 UCK1 UCKL1 UGT3A1 UHMK1 UMOD UNC119 UNC13D UNC45A UNC5A UNC79 UNC93B1 UPK2 UPK3A UQCC2 UQCRC1 URGCP-MRPS24 UROD USF1 USH1C USP17L13 USP18 USP19 USP20 USP5 VAMP5 VANGL2 VARS1 VASN VASP VAV1 VAX1 VILL VMO1 VPS16 VPS18 VPS28 VPS51 VPS9D1 VWF WASHC1 WDR13 WDR18 WDR24 WDR45 WDR46 WDR54 WDR6 WDR62 WDR81 WDR83 WDR83OS WDR90 WDR97 WFDC1 WSCD1 WT1 XAB2 XAF1 XAGE1B XCL2 XKR5 XPNPEP2 XRCC1 XRCC3 XYLT2 YDJC YIF1A YIF1B YIPF2 YJU2 YOD1 YPEL3 ZAN ZAP70 ZBTB17 ZBTB2 ZBTB39 ZBTB45 ZBTB47 ZBTB48 ZBTB7B ZBTB7C ZC3H12A ZC3H3 ZCCHC18 ZDHHC1 ZDHHC12 ZDHHC22 ZDHHC8 ZFAND2B ZFP37 ZFPL1 ZFPM1 ZFTRAF1 ZFYVE19 ZGLP1 ZGPAT ZMAT5 ZNF14 ZNF235 ZNF296 ZNF316 ZNF337 ZNF408 ZNF41 ZNF414 ZNF423 ZNF441 ZNF443 ZNF446 ZNF460 ZNF469 ZNF500 ZNF511 ZNF513 ZNF517 ZNF558 ZNF593 ZNF653 ZNF683 ZNF688 ZNF76 ZNF765 ZNF768 ZNF775 ZNF784 ZNF805 ZNF83 ZNHIT1 ZNRD2 ZP2 ZSCAN5B ZSCAN5C ZSWIM8
Column: Table_1.xlsx-S19-Overlap_NDI_DVT1-DVT3-Unnamed_5

Genes (24): C1QB CCL2 CD38 CRIP2 CXCL10 DPEP3 FBXO6 IFI27 IFI35 IFI44 IFI44L ISG15 LAMP3 LGALS3BP MYBPH NECAB2 OTOF PI3 PLSCR1 SOCS1 SPATS2L TCN2 TGM3 TIMM10
Column: Table_1.xlsx-S19-Overlap_NDI_DVT1-DVT3-Unnamed_6

Genes (16): CXCL10 DDX60 GBP1 HERC5 IFI27 IFI44 IFI44L IFIH1 IFIT1 IFIT2 IFIT3 IFIT5 ISG15 LAMP3 OAS3 SPATS2L
Column: Table_1.xlsx-S21_-_Fig_8b-Supplementary_Table_S20_LogFC_values_of_16_DEGs_across_different_phase_and_severity_groups_from_GSE43777_data_set

Paper: PMC10912564 (part 10 of 10)
